Paper: PMC5577284
Gene lists read by software from the paper's tables and supplementary files (Rummagene). Names were converted to human gene symbols, whatever the organism studied; row order is not kept.

Column: 41537_2017_30_MOESM1_ESM.docx-0-Unnamed_2
Caption: there was significant association of SZ status with the domains of abstraction (p = **1**)  SUPPLEMENTARY TABLE 1
Genes (12): AHI1, BTN3A2, HLA-DQA1, LST1, LTA, MICB, NFKBIL1, NOTCH4, NRGN, RELN, TCF4, ZNF804A
